Source: Rummagene, which extracts columns of genes from supplementary tables. Genes are given as human symbols even where the study used another organism, and not in the table's order.

Genes (5): AKT1 ESR1 JUN SRC TP53
Column: 41598_2025_Article_28356.nxml-Table_2-Unnamed_0

Paper: PMC12754051
